Paper: PMC8710044
Gene lists read by software from the paper's tables and supplementary files (Rummagene). Names were converted to human gene symbols, whatever the organism studied; row order is not kept.

Column: v1.xml-Table_5-NSAID
Genes (5): ACE, CCL28, LUM, SLC25A10, ZMYND10

Column: v1.xml-Table_6-NSAID; v1.xml-Table_7-NSAID
Genes (8): ACE, CCL28, CYP2C19, CYP2C9, CYP3A4, LUM, SLC25A10, ZMYND10
